Paper: PMC5797013
Source: Rummagene, which extracts columns of genes from supplementary tables. Genes are given as human symbols even where the study used another organism, and not in the table's order.

Column: oncotarget-09-4798-s003.xlsx-Sheet1-turquoise
Caption: of the network metrics and the module membership for each gene were shown in **Supplementary Table 3**
Genes (240): FANCB, KIAA1549, CFL2, ATP8A1, PRR11, RNF157, DUS4L, MARCKSL1, MTHFD1L, ZBTB12, TSC22D1, HOXA11, ZNF280C, TSC22D3, CBX1, UCK2, MPHOSPH9, ARRDC4, PTPN13, SCML2, DLGAP3, CERS1, NDNF, DNM1, MEX3B, NCAPG, ZNF695, SEC61A2, POLR3G, NEDD4L, CD302, TET1, LHX2, E2F3, MTHFD2, IARS1, SGMS2, WASF1, DNMT3A, HDGF, GCLC, RHPN2, KIF20A, TSPAN4, TCF19, VAMP2, GBX2, PPIF, SLC20A1, EIF4E3, BEND3, E2F7, DNMT3B, TOP2A, PIK3IP1, ETV1, B3GALNT1, WNK3, PPM1G, NAA25, DONSON, OIP5, ELAVL2, MYO1C, GNG4, KIF11, RAD51, CITED2, SRPK1, KPNA2, RRM1, SV2A, IL6R, HOOK1, LNX2, LMNB2, ANKRD13B, ANLN, ANP32E, PSMD11, LMNB1, ALX1, CSE1L, TXNIP, SFXN1, STIL, BRI3BP, HLTF, CCNE1, HELLS, ADA, CDK1, NUP210, NCS1, DNAJC10, SNX1, PXMP4, HMGCS1, COL4A3, HDAC1, TIGD3, CDC25A, ORC6, STRBP, TCF3, TFRC, HMGA1, MARK1, MELK, TIMELESS, GINS2, CBX2, COL4A4, TRPV3, C9orf40, CAT, TUBB, TIMCC, GART, SACK1D, NEDD9, B4GALNT1, KLF15, SLC7A1, ZBTB4, CDCA2, SRM, BTG2, PSAT1, SLBP, PSMD12, FOXA1, MSH6, SUV39H2, KCNJ15, STMN1, WDR12, FAM124A, SIGMAR1, AVL9, ZNF48, CELF2, HOXA10, CCNE2, N4BP1, SLC2A1, SPATS2, INA, SLC5A6, KLHL23, ZNF146, HSP90B1, ARHGAP44, C4orf46, TMEM69, C1orf21, MYO19, FRY, KIF23, PRKAA2, FOXD3, B3GALNT2, NLN, DPYSL2, CDK5R1, IGF2BP1, UBL3, CKAP4, OTX1, PSPH, ISL2, SPINDOC, TMPO, LIN28B, SSX2IP, CCNA2, PLEKHA8, RHOBTB2, ELOVL4, SOX2, DLC1, MEX3A, XPOT, E2F8, MAGI3, HSPD1, CNIH2, SACM1L, CLSPN, CEP55, TOM1L2, CDH2, FSCN1, NETO2, CDCA4, TNFSF12, TTK, KIF1C, CEP43, GNPNAT1, RFWD3, IGF2BP3, FAM169A, PPAT, SNX25, ZBTB16, RTN4RL1, RANBP1, CHEK1, THRA, BMAL2, HLF, MSH2, ATP2A2, BRCA1, TAPT1, CERS6, ZNF367, KPNB1, CDC7, CALU, KIF2A, SELENOI, ATAD2, METTL21A, KCNK5, HSPA4L, KIF18A, MYBL1, MSI2, CD81, SOX12, GMPS, FAM199X, SNX30, EZH2, PARP2, GCLM, PFN2, DLX1

Column: oncotarget-09-4798-s003.xlsx-Sheet1-blue
Caption: of the network metrics and the module membership for each gene were shown in **Supplementary Table 3**
Genes (154): CSRNP1, APOLD1, FOXN3, FOS, PDF, SMYD5, TLL1, MMRN2, PTPRM, IL6ST, LHFPL6, SPTBN1, GAB1, ARHGAP24, KLF13, CACHD1, JCAD, FOXF1, PALMD, JUN, CDC14A, CTDSPL, WWC2, MACF1, ARHGEF37, SYNPO, FGFR2, GATA2, PCDH17, GUCY1A2, FASTK, PNPLA6, LTBP4, FOSB, ANGPT1, LRRFIP1, S1PR1, RNF144B, ADAMTS15, FAM13B, ADAMTS8, GNAQ, FOXO3, SATB1, SLIT2, SMAD7, ANKS1A, ZNF704, NOTCH1, PIP5K1B, XPO4, PDE5A, PALM2AKAP2, OSBPL6, SGK1, EBF1, MAP3K3, KLF2, TCF21, DENND3, BMPR2, SPOCK2, TAL1, PDZD2, ADAMTSL3, MEF2A, P2RY1, SORBS1, EMP2, MDGA1, ENTREP3, RORA, FOXO1, PEAK1, MYO9A, SCN4B, THRB, CCDC50, KLF4, SHROOM4, KIAA0040, RHOJ, DOCK4, SOX5, PKNOX2, SH2D3C, HECW2, RUSC1, GRK5, GET4, ARHGAP23, KLF9, PTCH1, PRKCE, SESN1, UTRN, RUNX1T1, DMD, ULK2, GPD1, SMARCA2, REV3L, TBX3, TLE4, EFEMP1, ERG, SASH1, TRMT9B, TGFBR3, DUSP1, USP12, PPM1F, SNRK, TGFBR2, TBX2, CDH5, ZMYND19, PHACTR2, EFNA3, DNAAF9, SORBS3, SEMA6A, TJP1, TSPAN18, PRDM5, KAZN, AHNAK, PTPN21, DKK2, GTF2IRD1, NFASC, GPR4, PARD3B, CCDC85A, DACH1, ADRB2, TACC1, MTMR10, PLCL1, KANK2, SETBP1, GATA6, LHX6, NDST1, LRRN3, PIK3R1, TSPYL1, EGR1, EPAS1, PGAP1, VASH1, SLC14A1, RCAN1, NARF

Column: oncotarget-09-4798-s003.xlsx-Sheet1-brown
Caption: of the network metrics and the module membership for each gene were shown in **Supplementary Table 3**
Genes (96): PTGFRN, TIPE3, ZCCHC24, RBMS3, TGFB2, MMP16, ROR1, ZFHX4, NXPH3, NEGR1, ZEB1, CACNA1C, PODXL, ST6GALNAC5, PHKG2, PURG, VCAN, AKT3, LRRC15, PTPRG, PCDH7, MYADM, SH3PXD2B, FERMT2, LRCH1, NETO1, HEG1, DIXDC1, DST, DIO2, MINDY2, SLC24A3, KIF26B, SAMD4A, MAGI2, FILIP1L, TTYH3, THBS1, HEY2, TUBA1A, EFNB2, ADAM12, HS3ST3A1, KLF10, CLIC4, ADAM19, DOLPP1, SDC2, UACA, RECK, SLC39A6, SPIRE2, ZFPM2, PLXDC2, IGDCC4, CNN1, LRP1, PRDM6, CCN2, PPFIBP1, KIAA1614, PCSK5, MYLK, MFAP2, PHLDB2, ANO6, PRICKLE1, PRRX1, NPR3, MCC, MEOX2, GPX8, ARL4C, SEMA3D, SGIP1, SYDE1, COL5A2, MYH10, AMOTL1, GUCY1A1, C11orf87, LATS2, TCF4, ADAMTS9, RIN2, STX2, APBB2, CRIM1, DACT3, TNC, PRKG1, KCND2, PXDN, GJA1, EMP1, PLSCR4

Column: oncotarget-09-4798-s003.xlsx-Sheet1-yellow
Caption: of the network metrics and the module membership for each gene were shown in **Supplementary Table 3**
Genes (91): ZDHHC14, ETS1, MITF, DENND5A, MOB3B, SLC8A1, GORASP2, ATP1B1, CBX4, N4BP2L1, NHSL3, ANKRD44, SLC50A1, TGM2, LARGE2, PREX1, HIP1R, OSTM1, TBC1D9, SLC9A9, AMPD3, KLF6, NCKAP1L, CTSS, ARHGAP18, FLI1, KMO, NFAM1, SH2B3, FRMD4A, CCND2, TFAP4, CBX8, ARHGAP39, SLC31A2, C1orf56, JAK2, SNCA, OSBPL11, PPARGC1B, GRHL2, LYPLA2, ABCA1, HVCN1, PHKA1, GFRA2, PPP1R16B, RAB8B, CD69, ADORA2A, TLN1, KBTBD8, IRF4, PTPN1, FBXL3, BHLHE41, JAZF1, ZYX, NFS1, ZC3H12D, CORO1C, PDCD1, PAX5, SCRIB, FKBP2, HECA, AIFM1, EGR3, C1orf35, ESRP1, RASGEF1B, CADM3, QKI, TNFAIP3, EGR2, PYGO2, TBC1D4, NME4, ARHGAP31, DHTKD1, EMILIN2, KCTD12, UBASH3B, ARAP2, TNS3, AP1S2, SLC29A2, LRRC8C, MRAS, SIRPA, H1-0

Column: oncotarget-09-4798-s003.xlsx-Sheet1-green
Caption: of the network metrics and the module membership for each gene were shown in **Supplementary Table 3**
Genes (63): CCDC9B, TAF1D, UCHL5, PGK1, ADCY9, GEMIN6, RAN, RPL37, DAB2IP, NUP37, TIMM9, DCUN1D5, AVEN, CDK4, TUBA4A, E2F5, BAK1, TMEM164, PMAIP1, SORT1, DOCK9, SYVN1, NME1, PAIP1, ZHX3, PKIB, RBIS, MTFR1, TXNDC17, NUDCD1, CLDN12, YWHAZ, PDCD6, LYPLA1, RAB11FIP1, RAPGEF2, ERGIC2, WWC3, BZW1, CKS2, TIMM10, FSAF1, ELOC, RAB34, PPIL1, DPY30, NUDT5, MEMO1, OLA1, PSMA5, NUP42, C17orf75, TWF1, CASZ1, MAGI1, H2AZ1, PFDN6, AKAP13, SLC35F5, MRPS23, MXD3, SINHCAF, RPP40
